Source: Rummagene, which extracts columns of genes from supplementary tables. Genes are given as human symbols even where the study used another organism, and not in the table's order.

Genes (38): ADAM9 ARPC5 B2M BCAS1 BIRC3 BORCS5 CFD DDX3Y DPP4 DSP EFNB2 FBXL3 GRM2 KDM6A KRTAP3-2 KRTAP4-1 KRTAP4-11 KRTAP4-8 LDHA LMCD1 LTA LUZP1 METAP2 NDUFB11 PCCB PRKCZ PSMD5 RHOA RPL38 RPS8 RRAGD SAP18 SNRPE SPEF1 SUPT5H TRA2B UBL3 UFD1
Column: mmr-15-04-1441.nxml--Unnamed_1
Caption: with known functional significance associated with Notch signaling were selected for evaluation by RT-qPCR (**Table VI**)  Selected gene validation results by RT-qPCR with corresponding microarray results for comparisonGene nameNOTCH1NOTCH2NOTCH4DTX1DTX2LNX1DVL2NUMBJAG1JAG2LFNGKRT17HES1HES7HRRBPSUHLDAAM1MAPK8GLI1GLI2RAC1ROCK2

Genes (23): DAAM1 DTX1 DTX2 DVL2 FASLG GLI1 GLI2 HES1 HES7 HR JAG1 JAG2 KRT17 LFNG LNX1 MAPK8 NOTCH1 NOTCH2 NOTCH4 NUMB RAC1 RBPJL ROCK2
Column: mmr-15-04-1441.nxml--Gene_name

Genes (22): DAAM1 DTX1 DTX2 DVL2 GLI1 GLI2 HES1 HES7 HR JAG1 JAG2 KRT17 LFNG LNX1 MAPK8 NOTCH1 NOTCH2 NOTCH4 NUMB RAC1 RBPJL ROCK2
Column: mmr-15-04-1441.nxml--Unnamed_0

Paper: PMC5364965
